Paper: PMC5880260 (part 4 of 4)
Source: Rummagene, which extracts columns of genes from supplementary tables. Genes are given as human symbols even where the study used another organism, and not in the table's order.

Column: supp_mcs.a002386_Supplemental_Tables.xlsx-Table_S5D-Unnamed_1
Caption: Supplemental Material
Genes (13): CNOT2, CPM, CPSF6, CTDSP2, CUX2, DYM, HMGA2, IGF2, PPM1H, PPP1R13B, SLC38A2, SNX6, TRIM24

Column: supp_mcs.a002386_Supplemental_Tables.xlsx-Table_S5D-Unnamed_2
Caption: Supplemental Material
Genes (9): CPM, FGD6, FRS2, GLB1, HMGA2, IGF2, KCNC2, KIF21A, ZFHX3
